Source: Rummagene, which extracts columns of genes from supplementary tables. Genes are given as human symbols even where the study used another organism, and not in the table's order.

Genes (2382): A2M A4GALT AAAS AAGAB AASS ABAT ABCA1 ABCA12 ABCA3 ABCA4 ABCB1 ABCB11 ABCB4 ABCB6 ABCB7 ABCC11 ABCC2 ABCC6 ABCC8 ABCC9 ABCD3 ABCG2 ABCG5 ABCG8 ABHD12 ABHD5 ABL1 ABL2 ACACA ACAD8 ACAD9 ACADM ACADVL ACAN ACAT1 ACO2 ACOX1 ACSF3 ACSL4 ACSL6 ACSM3 ACTA2 ACTB ACTG2 ACTN1 ACTN2 ACTN4 ACVR1 ACVRL1 ADA ADAM10 ADAM17 ADAM9 ADAMTS10 ADAMTS13 ADAMTS17 ADAMTS18 ADAMTS2 ADAR ADCY1 ADCY10 ADCY5 ADCY6 ADD1 ADGRG1 ADGRG6 ADGRV1 ADH1B ADH1C ADIPOQ ADK ADNP ADSL AFF2 AFF4 AFG2A AGBL1 AGK AGL AGPS AGT AGTR1 AHCY AHDC1 AHI1 AICDA AIFM1 AIMP1 AIPL1 AK2 AKAP10 AKAP9 AKR1C2 AKR1C4 AKR1D1 AKT3 ALB ALDH18A1 ALDH1A3 ALDH2 ALDH3A2 ALDH4A1 ALDH5A1 ALDH6A1 ALDH7A1 ALDOB ALG1 ALG11 ALG12 ALG13 ALG14 ALG2 ALG3 ALG6 ALG8 ALG9 ALK ALMS1 ALOX5 ALOX5AP ALOXE3 ALPL ALS2 ALX1 ALX4 AMACR AMBN AMHR2 AMPD1 AMPD3 ANG ANGPTL4 ANK1 ANK2 ANK3 ANKH ANKLE2 ANKRD11 ANKRD26 ANKS6 ANLN ANO10 ANO3 ANO5 ANO6 ANOS1 ANTXR1 ANTXR2 ANXA5 AP1S1 AP1S2 AP1S3 AP3B1 AP4E1 AP4S1 AP5Z1 APBB2 APC APCDD1 APOB APOL1 APP APPL1 APTX AQP1 AR ARFGEF2 ARG1 ARHGAP26 ARHGAP31 ARHGDIA ARHGEF10 ARHGEF6 ARHGEF9 ARID1A ARID1B ARL13B ARL2BP ARL6 ARNT2 ARSB ART4 ARX ASAH1 ASCC1 ASIP ASPA ASPH ASPM ASXL1 ASXL3 ATCAY ATF6 ATG16L1 ATIC ATL1 ATM ATN1 ATP13A2 ATP1A2 ATP2A2 ATP2B2 ATP2B3 ATP2C1 ATP6AP2 ATP6V0A2 ATP6V0A4 ATP6V1B1 ATP6V1B2 ATP7A ATP7B ATP8A2 ATP8B1 ATPAF2 ATR ATRX ATXN1 ATXN10 ATXN2 ATXN3 ATXN7 AUH AURKA AUTS2 AVP AXIN1 AXIN2 B3GALNT1 B3GALNT2 B3GALT6 B3GLCT B4GALT1 BAP1 BARD1 BBS1 BBS12 BBS2 BBS4 BBS5 BBS7 BBS9 BCAM BCAT1 BCHE BCKDHB BCL10 BCL2 BCO1 BCOR BCR BDNF BEAN1 BFSP1 BFSP2 BICC1 BICD2 BLK BLM BLMH BLNK BLOC1S3 BLOC1S6 BLVRA BMP1 BMP2 BMP4 BMPER BMPR1A BMPR1B BMPR2 BMS1 BOLA3 BPGM BRAF BRAT1 BRCA1 BRCA2 BRF1 BRIP1 BRWD3 BSCL2 BSG BTD BTK BUB1 BUB1B C1QA C1S C2 C2CD3 C3 C5 C6 C7 C8A C8B C9 CA12 CA2 CA4 CA5A CA8 CACNA1A CACNA1B CACNA1C CACNA1D CACNA1H CACNA1S CACNA2D4 CACNB2 CACNB4 CACNG2 CAD CALCR CALR3 CAMTA1 CAPN10 CAPN3 CAPN5 CARD11 CARS2 CARTPT CASK CASP10 CASP8 CASQ2 CASR CAST CAT CAV1 CAV3 CBFB CBL CBS CC2D1A CC2D2A CCBE1 CCDC22 CCDC39 CCDC40 CCDC50 CCDC88C CCL11 CCM2 CCND2 CCT5 CD244 CD247 CD2AP CD36 CD3E CD40 CD44 CD46 CD55 CD59 CD82 CD8A CD96 CDAN1 CDC42 CDC73 CDH1 CDH23 CDH3 CDK4 CDK5RAP2 CDK6 CDKAL1 CDKL5 CDKN1B CDKN2A CDON CEACAM16 CENPE CENPF CEP120 CEP135 CEP152 CEP164 CEP290 CEP41 CEP57 CEP63 CEP83 CERKL CERS1 CERS3 CES1 CETP CFAP53 CFH CFHR1 CFHR3 CFHR5 CFI CFTR CHAMP1 CHD2 CHD7 CHD8 CHEK2 CHIC2 CHIT1 CHM CHMP1A CHMP2B CHMP4B CHN1 CHRDL1 CHRM3 CHRNA1 CHRNA3 CHRNA5 CHRNA7 CHRNE CHST3 CHST8 CHSY1 CHUK CIDEC CIITA CILP CISD2 CKAP2L CLCF1 CLCN1 CLCN5 CLCN7 CLDN1 CLDN14 CLDN16 CLEC4M CLEC7A CLIC2 CLIC5 CLMP CLN3 CLN5 CLN6 CLN8 CLPB CLRN1 CNBP CNGA1 CNGA3 CNGB1 CNGB3 CNNM2 CNTN1 CNTN2 CNTNAP1 CNTNAP2 COA6 COCH COG1 COG4 COG5 COG6 COG7 COL10A1 COL11A1 COL12A1 COL13A1 COL17A1 COL18A1 COL1A2 COL25A1 COL27A1 COL3A1 COL4A1 COL4A2 COL4A3 COL4A4 COL4A5 COL4A6 COL5A1 COL5A2 COL6A2 COL6A3 COL8A2 COL9A1 COLEC11 COLQ COMP COMT COPA COQ2 COQ8A COQ8B COQ9 CORIN COX10 COX15 COX4I2 COX6A1 COX7B CP CPA6 CPAP CPN1 CPS1 CPT1A CPT1C CR1 CR2 CRADD CRB1 CRBN CREB1 CREBBP CRIPT CRLF1 CRTC1 CRX CRYBB1 CRYBB2 CRYBB3 CRYM CSF1R CSF2RA CSPP1 CSRP3 CTC1 CTCF CTDP1 CTH CTHRC1 CTNNA3 CTNNB1 CTNS CTPS1 CTSA CUBN CUL3 CUL4B CUL7 CWF19L1 CX3CR1 CXCR1 CYB5A CYB5R3 CYCS CYLD CYP11A1 CYP19A1 CYP1B1 CYP24A1 CYP26B1 CYP27A1 CYP2B6 CYP2C19 CYP2C8 CYP2C9 CYP2R1 CYP2U1 CYP3A5 CYP7B1 DAO DAOA DARS2 DAZL DBH DBT DCAF17 DCAF8 DCC DCDC2 DCLRE1C DCN DCPS DCX DDC DDHD1 DDHD2 DDR2 DDX11 DDX59 DEAF1 DEK DEPDC5 DGAT1 DGKE DHCR24 DHCR7 DHDDS DHFR DHTKD1 DIABLO DIAPH1 DIAPH2 DIAPH3 DICER1 DIP2B DIS3L2 DISC1 DKC1 DLAT DLC1 DLD DLEC1 DLG3 DLX3 DMD DMGDH DMPK DMXL2 DNA2 DNAAF1 DNAAF11 DNAAF2 DNAAF3 DNAAF5 DNAH11 DNAH5 DNAI1 DNAI2 DNAJB6 DNAJC13 DNAJC3 DNAJC6 DNAL1 DNASE1 DNASE1L3 DNM1 DNM1L DNM2 DNMT1 DNMT3B DOCK2 DOCK6 DOCK7 DOCK8 DOK7 DPAGT1 DPP6 DPY19L2 DPYD DPYS DRAM2 DRC1 DRC2 DRD3 DSC2 DSC3 DSE DSG1 DSG2 DSG4 DSP DSPP DST DSTYK DTNA DTNBP1 DYM DYNC1H1 DYNC2H1 DYNC2I1 DYRK1A DYSF EARS2 EBP ECE1 ECHS1 ECM1 EDA EDAR EDARADD EDC3 EDN3 EDNRA EDNRB EEF2 EFEMP1 EFHC1 EGF EGFR EGLN1 EGR2 EHBP1 EHHADH EHMT1 EIF2AK3 EIF2AK4 EIF2B2 EIF2B3 EIF4A3 EIF4E EIF4G1 ELAVL4 ELMOD3 ELOVL4 ELOVL5 ELP4 EMG1 EMP2 ENAM ENG ENO1 ENPP1 ENTPD1 EOGT EP300 EPAS1 EPB41 EPB41L1 EPCAM EPG5 EPHA2 EPHB2 EPHX1 EPHX2 EPM2A EPO EPS8 ERBB2 ERBB3 ERBB4 ERCC1 ERCC3 ERCC5 ERCC6 ERCC6L2 ERCC8 ERLIN2 ERMAP ERMARD ESCO2 ESR1 ESRRB ETFA ETFB ETFDH ETHE1 ETV6 EVC EVC2 EWSR1 EXOSC3 EXOSC8 EXPH5 EXT1 EXT2 EYA1 EYA4 EYS EZH2 F11 F13A1 F5 F8 F9 FADD FAH FAM111B FAM161A FAM20C FAN1 FANCA FANCC FANCD2 FANCE FANCI FANCL FAR1 FARS2 FAS FASTKD2 FAT4 FBLN1 FBLN5 FBN1 FBN2 FBP1 FBXL4 FBXO31 FBXO38 FBXO7 FCGR1A FCN3 FECH FERMT1 FFAR4 FGA FGD1 FGD4 FGF10 FGF14 FGF16 FGF5 FGF8 FGF9 FGFR1 FGFR2 FHL1 FIG4 FIGLA FKBP10 FKBP5 FKTN FLCN FLG FLNB FLNC FLT3 FLVCR1 FLVCR2 FMN2 FMO3 FMR1 FN1 FOXD3 FOXN1 FOXO1 FOXP1 FOXP2 FRAS1 FREM1 FREM2 FRMD7 FRZB FSCN2 FSHR FTO FUCA1 FUS FUT1 FUT3 FUT6 FUZ FXN FXYD2 FZD6 G6PD GABBR2 GABRA1 GABRA2 GABRB3 GABRG2 GAD1 GALC GALE GALNS GALNT12 GALNT3 GALT GAN GATA3 GATA4 GATA6 GATAD2B GBA2 GBE1 GCDH GCG GCH1 GCK GCKR GCLC GCLM GCNT2 GDAP1 GDF1 GDI1 GFI1B GFM1 GFPT1 GGCX GHR GHRHR GIGYF2 GIPC3 GIPR GJA3 GJA5 GJB1 GJB6 GK GLB1 GLCCI1 GLDC GLE1 GLI2 GLI3 GLIS3 GLMN GLRA1 GLRB GLRX5 GLUD1 GLUL GM2A GMPPB GNA11 GNAI3 GNAL GNAO1 GNAQ GNAS GNAT2 GNB4 GNE GNPAT GNPTAB GNRHR GNS GORAB GOSR2 GOT1 GP6 GPC3 GPC6 GPD1L GPD2 GPHN GPI GPR143 GPSM2 GPT2 GRHL2 GRIA3 GRID2 GRIK2 GRIN1 GRIN2A GRIN2B GRIP1 GRM1 GRXCR1 GRXCR2 GSN GSR GSS GTF2H5 GTPBP3 GUCA1A GUCY2C GUCY2D GUSB GYG1 GYPA GYPC GYS2 H6PD HADHA HADHB HAL HAVCR1 HAX1 HBG2 HCN1 HDAC8 HDC HEPACAM HERC2 HESX1 HEXA HEXB HFM1 HGD HGF HGSNAT HIBCH HINT1 HIP1 HK1 HLA-B HLA-DPB1 HLA-DQA1 HLA-DQB1 HLA-DRB1 HLCS HMBS HMCN1 HMGA2 HMGCL HMGCR HMGCS2 HMMR HMOX1 HNF1B HNF4A HNMT HNRNPA2B1 HNRNPK HOGA1 HOMER2 HOXA11 HOXA13 HOXD13 HPD HPGD HPS1 HPS3 HPS4 HPS5 HPSE2 HS6ST1 HSD11B1 HSD17B3 HSD17B4 HSPB1 HSPB8 HSPD1 HSPG2 HTR2A HTRA1 HTT HUWE1 HYAL1 HYCC1 HYDIN HYLS1 IARS2 ICAM1 IDH1 IDH2 IDS IER3IP1 IFIH1 IFITM3 IFNAR2 IFNGR1 IFNGR2 IFT122 IFT140 IFT172 IFT43 IFT54 IFT80 IGBP1 IGF1 IGF1R IGF2 IGF2BP2 IGF2R IGFBP7 IGHMBP2 IGSF1 IGSF3 IKBKB IKBKG IKZF1 IL10 IL12B IL17F IL17RA IL17RC IL17RD IL1RAPL1 IL21 IL21R IL23R IL2RA IL31RA IL4R IL6 IL6R ILDR1 IMPDH1 IMPDH2 IMPG1 IMPG2 ING1 INPPL1 INSR INVS IQCB1 IQSEC2 IRAK3 IRAK4 IRF1 IRF3 IRF4 IRF6 IRGM IRS1 IRS2 ITCH ITGA2 ITGA3 ITGA6 ITGA7 ITGA8 ITGAM ITGB2 ITGB3 ITGB4 ITGB6 ITK ITPA ITPKC ITPR1 ITPR2 ITPR3 IVD IYD JAG1 JAK2 JAK3 JPH1 JPH2 JPH3 JUP KALRN KANK1 KANSL1 KAT6A KAT6B KCNA2 KCNB1 KCNC1 KCND3 KCNE1 KCNE2 KCNE3 KCNH1 KCNH2 KCNJ10 KCNJ2 KCNJ6 KCNK3 KCNMA1 KCNN4 KCNQ1 KCNQ2 KCNQ3 KCNQ4 KCNT1 KCTD1 KCTD7 KDM1A KDM5C KDM6A KDR KDSR KEL KERA KIAA0319 KIAA0586 KIF11 KIF14 KIF1A KIF1B KIF1C KIF21A KIF22 KIF2A KIF4A KIF5A KIF5C KIF7 KIR3DL1 KIRREL3 KIT KITLG KIZ KLHL3 KLHL41 KLHL7 KLKB1 KLLN KMT2A KMT2D KNG1 KNL1 KRAS KRIT1 KRT6A KRT8 KRT86 KYNU L2HGDH LAMA1 LAMA2 LAMA3 LAMA4 LAMB1 LAMC2 LAMC3 LAMP2 LARGE1 LARP7 LARS2 LBR LCA5 LCK LCT LDB3 LDHA LDHB LDLR LEF1 LEMD3 LEPR LFNG LGI1 LGR4 LHCGR LHFPL5 LHX4 LIAS LIFR LIG1 LINS1 LIPA LIPC LIPE LIPH LIPI LIPT1 LITAF LMAN1 LMBR1 LMBRD1 LMF1 LMNA LMNB1 LMO1 LMO2 LMX1B LONP1 LOXHD1 LOXL1 LPA LPAR6 LPIN1 LPIN2 LPL LPP LRAT LRBA LRIG2 LRIT3 LRP2 LRP4 LRP5 LRP6 LRPAP1 LRPPRC LRRC8A LRRK2 LRSAM1 LRTOMT LTBP2 LTBP3 LTBP4 LYRM4 LYRM7 LYST LYZ LZTFL1 MAD1L1 MAF MAG MAGT1 MAK MALT1 MAML2 MAMLD1 MAN1B1 MAN2B1 MANBA MAOA MAP2K1 MAP2K2 MAP3K1 MAP3K8 MAPK8IP1 MAPRE2 MAPT MARVELD2 MASP1 MASTL MATN3 MATR3 MAX MBD5 MBTPS2 MC2R MCC MCCC1 MCCC2 MCEE MCM6 MCM8 MCM9 MCPH1 MDM2 MECOM MECP2 MED13L MED17 MED23 MED25 MEF2A MEF2C MEGF10 MEN1 MEOX1 MERTK MESP2 MET METTL23 MFAP5 MFHAS1 MFN2 MFSD8 MGME1 MGP MIB1 MICU1 MID1 MID2 MINPP1 MIP MITF MKKS MKRN3 MKS1 MLF1 MLH1 MLH3 MLLT10 MLLT11 MLYCD MMAA MME MMP13 MMP2 MMP20 MMP3 MMP9 MOG MOGS MORC2 MPDZ MPI MPV17 MPZ MRAP MRAP2 MRE11 MRPL3 MRPS22 MS4A1 MSH2 MSH3 MSH6 MSMB MSR1 MSRB3 MSTN MTAP MTFMT MTM1 MTMR14 MTMR2 MTNR1B MTO1 MTOR MTPAP MTR MTRR MTTP MUC7 MUSK MUTYH MVD MXI1 MYB MYBPC1 MYH11 MYH14 MYH2 MYH3 MYH6 MYH8 MYH9 MYL2 MYLK MYO15A MYO18B MYO1E MYO3A MYO5A MYO5B MYO6 MYO7A MYO9B MYOT MYOZ2 MYPN MYT1L NADK2 NAGLU NAGS NALCN NARS2 NBAS NBN NCF2 NCSTN NDE1 NDRG1 NDST1 NDUFA10 NDUFA12 NDUFA2 NDUFA9 NDUFAF2 NDUFAF5 NDUFAF6 NDUFB9 NDUFS1 NDUFS2 NDUFS3 NDUFS4 NDUFS6 NDUFV2 NEB NECAP1 NECTIN1 NECTIN4 NEFH NEK1 NEK2 NEK8 NEXN NF1 NF2 NFKB1 NFU1 NGF NGLY1 NHEJ1 NHS NIN NIPA1 NIPBL NLGN3 NLGN4X NLRC4 NLRP1 NLRP12 NLRP3 NLRP7 NME1 NME8 NMNAT1 NNMT NNT NOD2 NODAL NOS2 NOS3 NOTCH2 NPC1 NPC2 NPHP1 NPHP3 NPHP4 NPR2 NPR3 NPSR1 NQO1 NQO2 NR2F1 NR3C1 NR3C2 NR4A3 NRG1 NRL NRXN1 NSD1 NSDHL NSUN2 NT5C2 NT5C3A NT5E NTRK1 NTRK2 NUBPL NUMA1 NUP155 NUP214 NUP62 NYX OAS1 OAT OCA2 OCLN OCRL ODAD1 ODAD2 ODC1 OFD1 OGDH OGG1 OLR1 OPA1 OPA3 OPCML OPHN1 OPTN ORC1 ORC4 ORC6 OSBPL2 OSTM1 OTC OTOA OTOF OTOG OTOGL OXCT1 P2RX1 P2RY12 P3H1 P3H2 P4HB PACS1 PADI4 PAFAH1B1 PAH PAK3 PALB2 PALLD PANK2 PAPSS2 PARK7 PARN PAX2 PAX3 PAX5 PAX6 PAX8 PAX9 PBX1 PC PCBD1 PCCA PCCB PCDH15 PCDH19 PCK1 PCK2 PCLO PCNA PCNT PCSK1 PCYT1A PDCD10 PDE11A PDE3A PDE4D PDE6A PDE6B PDE6C PDE6D PDE6H PDE8B PDGFB PDGFRA PDHX PDK3 PDP1 PDSS1 PDSS2 PEPD PER2 PEX1 PEX13 PEX14 PEX2 PEX3 PEX5 PEX6 PEX7 PGAM2 PGAP1 PGAP2 PGK1 PGM1 PGM3 PGR PHC1 PHEX PHF11 PHF6 PHF8 PHGDH PHKA1 PHKA2 PHKB PHKG2 PHYH PI4KA PICALM PIEZO1 PIEZO2 PIGA PIGL PIGM PIGN PIGT PIK3CA PIK3CD PIK3R1 PIK3R2 PIK3R5 PIKFYVE PINK1 PIP5K1C PITPNM3 PITX2 PKD2 PKHD1 PKLR PKP2 PLA2G4A PLA2G5 PLA2G6 PLA2G7 PLAG1 PLAGL1 PLAT PLCB1 PLCB4 PLCE1 PLCG2 PLD3 PLEKHA1 PLG PLK4 PLN PLOD2 PLS3 PLTP PML PMM2 PMP22 PMS2 PMVK PNKD PNKP PNPLA1 PNPLA6 PNPLA8 PNPT1 POC1A POC1B POF1B POFUT1 POGLUT1 POGZ POLA1 POLD1 POLE POLG POLG2 POLR1A POLR1C POLR1D POLR3A POLR3B POMGNT1 POMGNT2 POMK POMP POMT1 POMT2 PON2 POR POT1 POU1F1 POU6F2 PPARA PPARG PPARGC1B PPM1D PPM1K PPP1R3A PPP2R1A PPP2R1B PPP2R2B PPP2R5D PPT1 PRCC PRDM12 PRDM16 PRDM5 PRG4 PRICKLE1 PRICKLE2 PRIMPOL PRKAG2 PRKAR1A PRKCA PRKCD PRKCG PRKCH PRKDC PRKG1 PRKRA PRLR PROK2 PROM1 PROS1 PRPF3 PRPF31 PRPF4 PRPF6 PRPF8 PRPH2 PRPS1 PRRT2 PRRX1 PRSS12 PRX PSAP PSAT1 PSEN1 PSEN2 PSMA6 PSMC3IP PSPH PTCH1 PTDSS1 PTEN PTGIS PTHLH PTPN1 PTPN11 PTPN12 PTPN14 PTPN22 PTPRC PTPRF PTPRJ PTPRO PTPRQ PTPRZ1 PTRH2 PTS PXDN PYGL QDPR RAB18 RAB23 RAB27A RAB28 RAB33B RAB3GAP1 RAB3GAP2 RAB7A RAD21 RAD50 RAD51 RAD51C RAD51D RAD54B RAD54L RAF1 RAG1 RAG2 RAI1 RANBP2 RAP1GDS1 RARA RARB RARS2 RASA1 RB1 RB1CC1 RBBP8 RBCK1 RBM10 RBM20 RBM28 RBM8A RBMX RBP3 RBP4 RBPJ RCBTB1 RDH12 RDX RECQL4 REEP1 REEP2 RELN REN RET RFT1 RFX6 RGS5 RGS9 RHAG RHCE RHD RHO RIGI RIMS1 RIN2 RIPK4 RIPPLY2 RIT1 RMND1 RNASEH2B RNASEH2C RNASET2 RNF125 RNF168 RNF170 RNF212 RNF213 RNF216 RNF6 ROBO2 ROGDI ROR2 RORC RP1 RP1L1 RP9 RPE65 RPGR RPGRIP1 RPGRIP1L RPIA RPL10 RPL21 RPS24 RPS29 RPS6KA3 RRAS2 RS1 RSPH3 RSPH4A RSPRY1 RTN4IP1 RTN4R RTTN RUBCN RUNX1 RUNX2 RYR1 RYR2 SACS SAG SALL1 SALL2 SAMHD1 SAR1B SARDH SARS2 SASS6 SATB2 SBDS SBF1 SBF2 SC5D SCARB1 SCARB2 SCGB3A2 SCN10A SCN11A SCN1A SCN1B SCN2A SCN5A SCN8A SCN9A SCNN1A SCNN1B SCNN1G SCO1 SCP2 SCYL1 SDC3 SDCCAG8 SDHA SDHAF2 SDHB SDHC SDHD SEC23A SEC23B SEC24D SEC63 SECISBP2 SELE SELP SEMA3A SEMA3E SEMA4A SEMA7A SEPSECS SERAC1 SERPINA1 SERPINB6 SERPINB7 SERPINC1 SERPIND1 SERPINF1 SERPING1 SERPINI1 SETBP1 SETD5 SETX SF3B1 SF3B4 SFTPA2 SFTPB SFXN4 SGCB SGCD SGCE SGCG SGO1 SH2B3 SH2D1A SH3GL1 SH3PXD2B SH3TC2 SHANK2 SHOC2 SHOX SHROOM4 SI SIAE SIGMAR1 SIK1 SIL1 SIM1 SKI SKIC3 SLC10A2 SLC11A2 SLC12A1 SLC12A3 SLC12A6 SLC14A1 SLC16A1 SLC16A12 SLC16A2 SLC17A3 SLC17A5 SLC17A8 SLC19A2 SLC1A1 SLC1A3 SLC1A4 SLC20A2 SLC22A4 SLC22A5 SLC24A1 SLC24A4 SLC25A12 SLC25A13 SLC25A3 SLC25A38 SLC25A46 SLC26A2 SLC26A3 SLC26A4 SLC26A5 SLC26A8 SLC27A4 SLC29A3 SLC2A1 SLC2A10 SLC2A2 SLC2A9 SLC30A10 SLC30A8 SLC33A1 SLC34A2 SLC35A1 SLC35A3 SLC35D1 SLC36A2 SLC38A8 SLC39A8 SLC3A1 SLC45A2 SLC46A1 SLC4A4 SLC52A1 SLC52A2 SLC5A1 SLC5A5 SLC5A7 SLC6A1 SLC6A17 SLC6A2 SLC6A3 SLC6A4 SLC6A5 SLC7A14 SLC7A7 SLC7A9 SLC9A1 SLC9A6 SLC9A9 SLCO1B1 SLCO1B3 SLCO2A1 SLX4 SMAD3 SMAD4 SMAD6 SMAD7 SMAD9 SMARCA2 SMARCA4 SMARCAD1 SMARCAL1 SMARCB1 SMARCE1 SMC3 SMCHD1 SMOC1 SMOC2 SMPX SMS SNAP25 SNAP29 SNCA SNRPB SNRPN SNTA1 SNX10 SNX14 SOBP SOD2 SOD3 SORD SORL1 SORT1 SOS1 SOS2 SOX2 SP110 SP7 SPAG1 SPAST SPATA16 SPATA7 SPECC1L SPG11 SPG21 SPG7 SPINK5 SPRED1 SPRTN SPRY4 SPTA1 SPTAN1 SPTB SPTBN2 SPTLC1 SPTLC2 SQSTM1 SRC SRCAP SRD5A2 SRD5A3 SRGAP1 SRP72 SRPX2 SS18 ST3GAL3 ST3GAL5 STAC3 STAG3 STAMBP STAT1 STAT2 STAT3 STAT4 STAT5B STIL STIM1 STK11 STK4 STOX1 STRADA STRC STS STT3A STT3B STX11 STX16 STXBP1 SUCLA2 SUCLG1 SUFU SUGCT SUMF1 SUMO1 SYCP3 SYN1 SYN2 SYNE1 SYNE2 SYNJ1 SYP SYT14 SYT2 SZT2 TAB2 TACR3 TAF1 TAF15 TAF2 TAF4B TALDO1 TAT TBC1D20 TBC1D24 TBC1D4 TBC1D7 TBCE TBK1 TBX1 TBX15 TBX18 TBX19 TBX20 TBX5 TBXAS1 TCF12 TCF3 TCF4 TCF7L2 TCL1B TCOF1 TCTN1 TCTN2 TCTN3 TDP1 TDRD7 TEAD1 TECPR2 TECR TECTA TEK TENM3 TET2 TEX11 TF TFAP2A TFAP2B TFG TFR2 TFRC TG TGDS TGFB2 TGFBR1 TGFBR2 TGIF1 TGM5 TGM6 THBS2 THOC6 THRB TIA1 TIMP3 TJP2 TK2 TLL1 TLR1 TLR2 TLR3 TLR4 TM4SF20 TMC1 TMC6 TMC8 TMCO1 TMEM165 TMEM231 TMEM237 TMEM38B TMEM67 TMEM70 TMLHE TMPO TMPRSS15 TMPRSS3 TMPRSS6 TNC TNFRSF10B TNFRSF11A TNFSF11 TNFSF4 TNNI3K TNPO3 TNXB TOP1 TOP2A TP53 TP63 TP73 TPH2 TPK1 TPM1 TPM2 TPM3 TPMT TPO TRAF3 TRAPPC11 TRAPPC2 TRAPPC9 TRDN TRHR TRIM2 TRIM32 TRIM37 TRIOBP TRIP11 TRMT10A TRMT5 TRMU TRNT1 TRPA1 TRPC3 TRPC6 TRPM1 TRPM4 TRPM6 TRPM7 TRPS1 TRPV3 TSC1 TSC2 TSEN2 TSEN54 TSFM TSG101 TSHB TSHR TSHZ1 TSPAN12 TSPAN7 TSPEAR TTBK2 TTC19 TTC21B TTC7A TTC8 TTI2 TTLL5 TTN TTPA TTR TUB TUBA1A TUBA4A TUBB3 TUBGCP4 TUBGCP6 TUSC3 TWIST1 TWIST2 TYK2 TYR TYRP1 UBA1 UBE2A UBE2B UBE2T UBE3A UBE3B UBIAD1 UBR1 UCP1 UFSP2 UGT1A1 UGT2B17 UMOD UNC13D UNC45B UPB1 UPF3B UQCRB UQCRC2 UROC1 UROS USB1 USF1 USH2A USP9X USP9Y UTP4 UVSSA VAMP1 VANGL1 VANGL2 VAPB VCAN VCL VCP VDR VEGFC VHL VIL1 VIPAS39 VKORC1 VLDLR VMA21 VNN1 VPS13A VPS13B VPS35 VPS37A VPS45 VPS53 VRK1 VSX2 VWF WDPCP WDR11 WDR19 WDR35 WDR36 WDR62 WDR72 WFS1 WHRN WIPF1 WNK1 WNT3 WNT7A WRAP53 WRN WT1 WWC1 WWOX XBP1 XDH XIAP XPC XPNPEP2 XPNPEP3 XPR1 XRCC4 XYLT1 XYLT2 YAP1 YARS2 ZBTB16 ZBTB18 ZBTB20 ZBTB24 ZC4H2 ZDHHC15 ZDHHC9 ZEB1 ZEB2 ZFAT ZFHX3 ZFHX4 ZFPM2 ZFYVE26 ZIC1 ZMPSTE24 ZMYND11 ZNF141 ZNF335 ZNF365 ZNF423 ZNF644 ZNF711 ZNF750 ZNF81 ZSWIM6
Column: supp_gr.275323.121_Supplemental_Table_S7.xlsx-B-B_MEIs_in_genes_with_OMIM_disease_annotations
Caption: Supplemental Material

Genes (371): AADAC AASS ABCA1 ABCA5 ACOXL ACSL1 ACSM4 ADAMTS12 ADGRE1 ADPRHL1 AFM AGTR1 AGTR2 AGXT2 ALDH3A1 ALK AMZ2 ANAPC1 ANGPTL4 ANKRD17 ANKRD45 ANXA9 APC APOL3 APPL1 ARHGAP28 ARSB ASPM ASXL3 ASZ1 ATG2B ATP2C2 ATP9B ATRIP ATRNL1 BAZ1A BBOX1 BBS1 BCCIP BCDIN3D BLM BNIPL BOLA3 BRCA2 BRD4 BRIX1 BROX C2CD3 CAAP1 CACNA1A CADM1 CAMKK2 CARD6 CCDC18 CCDC33 CCNB1 CCT6B CD180 CD36 CDC42EP3 CDK15 CENPF CEP170B CEP57L1 CEP70 CEP95 CERS4 CHAF1A CHD2 CHPT1 CHRNA1 CLCA1 CLSPN CLSTN1 CNOT1 CNTRL COL12A1 COLGALT2 COPB1 COX4I2 CP CPAP CPS1 CRK CSMD3 CSPG4 CSPP1 CTR9 CYP2C18 CYP2C9 CYP2J2 CYP7A1 CYTH3 DACT2 DCUN1D2 DDI2 DDX24 DDX25 DENND1B DEPTOR DGKE DIAPH1 DLC1 DMXL2 DNAH11 DNAH12 DNAH2 DNAH7 DNAI4 DNAJC3 DNMT1 DPP6 ECHS1 EDRF1 EEIG2 EIF2A EIF3E ELOVL2 ENTPD2 EPB41L1 EPG5 EPSTI1 ERVFRD-1 ESCO1 EXO5 EXOSC10 EYS FAM227B FANCC FANCI FANCM FAT2 FBRS FBXL4 FIGN FKBP4 FOLR2 FRMD4B GABPB2 GABRG3 GALNT4 GART GAS2L3 GCAT GCNT2 GIGYF2 GIPC3 GMPPB GPATCH1 GPR155 GPRIN3 GRID1 GRIN3B GSPT2 GXYLT2 HACE1 HBS1L HIVEP3 HJURP HLA-DRB1 HM13 HMBOX1 HYKK IBTK ICA1 IFIT1 IFNA14 IFT25 IFT80 IL1RAP IL5 IPO11 IPO7 ITGA1 ITGA4 ITPKC KAT5 KATNA1 KCNH8 KCTD11 KCTD2 KDELR3 KIF14 KIF16B KIF20B KIF22 KLHL13 KLHL24 KLHL8 LAMA2 LDHA LMBR1L LRBA LRRC69 LRRC71 LRRFIP1 LTBP1 LUC7L2 LUM LYPLA2 LZTFL1 MAF MAGEC1 MAP3K11 MAP3K5 MAP3K8 MAPK10 MATR3 MC5R MCM6 MCPH1 MCTP2 METTL23 METTL5 MGAM MIA3 MITD1 MNMIP1 MON2 MPDZ MROH7 MRPL42 MSH6 MYBL1 MYO16 MYO18B MYO6 MYPOP N4BP2L2 NDUFA10 NEU3 NFE2L3 NFKBIZ NGLY1 NIN NLRP13 NOP9 NPAS3 NSMCE2 NVL ONECUT2 OPTN OR1D2 OR2V1 OSBPL1A OVCH2 OXA1L PALMD PCDHGB1 PDZD4 PEX2 PGLYRP2 PHF12 PIBF1 PIGL PIGQ PIKFYVE PKD2L2 PKP4 PLAUR PLOD2 PMS2 PODXL POMT1 PPA1 PPP1R12C PPP1R3A PSMD13 PTGR2 PTPN23 PTPRJ PYGL RAB18 RAD54B RALGPS1 RASA2 RBM18 RBM39 RBMS1 RCBTB2 RIC8B RNF213 RTN3 RXFP1 RYR2 SARDH SCAP SDHB SEC23IP SEMA4G SENP1 SERPING1 SETD3 SF3B2 SGTA SLC25A13 SLC25A26 SLC25A41 SLC26A6 SLC30A1 SLC35A3 SLC38A10 SLC9C1 SNTG1 SNTN SNX31 SPAG16 SPAG5 SPATC1 SPHKAP SPTBN2 SPTBN4 SSC5D ST7L STAG3 STAMBPL1 SYMPK SYNE2 TARBP1 TAX1BP1 TBC1D9B TCEA1 TECPR2 TFRC THRAP3 THUMPD3 TIPIN TLL2 TM7SF3 TMEM87A TMPRSS11A TMTC1 TRAPPC13 TRIM24 TRIM28 TRIM33 TRIM37 TRIP4 TRPV1 TSC1 TTC6 TTN TUT1 TWF1 UBE2N UCHL5 UGP2 UGT1A7 UGT2B10 UGT2B28 USP12 USP16 USP34 VPS33A WDR3 WRAP53 XRCC2 YEATS2 ZC3H4 ZDHHC18 ZDHHC8 ZFAND1 ZFYVE16 ZGRF1 ZNF148 ZNF398 ZNF436 ZNF718 ZNF804B ZNF98 ZSCAN21
Column: supp_gr.275323.121_Supplemental_Table_S7.xlsx-C-C_Cancer_genes_in_four_databases_that_were_disrupted_by_MEIs_in_CDS_s
Caption: Supplemental Material

Paper: PMC8647825
